Paper: PMC7330029
Source: Rummagene, which extracts columns of genes from supplementary tables. Genes are given as human symbols even where the study used another organism, and not in the table's order.

Column: 41598_2020_67801_MOESM5_ESM.xls-Supplementary_table-Unnamed_0
Caption: Supplementary file5 (XLS 64 kb)
Genes (250): COL4A1 SLC16A4 FAM3B TRIB2 RNASE2 CHP2 AQP9 SLC26A3 CA4 MS4A12 GREM1 CCL25 SLC17A4 NR4A3 DEFA5 FRMD1 SNX10 TRABD2A FCGR2C PAQR5 LAMP3 PLA1A PLEKHG6 LILRB2 STAT1 SLC16A9 LILRB3 CDH11 CD80 NNMT ABCA8 CXCL1 FIBIN DAB1 NOX1 IFI44L LYZ VSIG2 IFIT3 FOXQ1 CHI3L2 NCF2 MTTP REG1A AIFM3 PLCE1 HSD11B1 HCAR3 STC1 FABP6 SOCS3 CHN1 WNT5A SELP IGFBP5 PCDH17 VNN1 CPS1 NAMPT IL1B IL1RN MMP28 SCNN1B GPR65 APOC3 TNFAIP6 INHBA CXCL3 ACSL1 MMP9 ADGRE2 SGK2 IDO1 CWH43 HMGCS2 EGR3 CD55 TFPI2 IL13RA2 SELL CCN4 CTHRC1 ADAMTS12 SLC25A37 WNK4 C2CD4A BEST4 CLDN18 CA7 TLR2 CLEC4E DEFA6 REG1B PRRX1 GZMB SLC2A3 PTGS2 CXCR2 THRB TRPM6 REG3A FCGR3B GPR4 PDPN MME IL24 REG4 PCK1 GUCA2B G0S2 PTPRC MMP10 GEM SLC7A9 HSD11B2 SELE CCL4 TM4SF4 ABCG5 AQP8 MMP1 CXCL9 LYPD8 KCNJ13 SERPINB9 CKB OAS2 LEFTY1 STEAP4 C4BPB HOXA13 LCP2 FGR MMP12 JAK3 MUC12 SLC6A14 FXYD3 LAMA1 SERPINB5 VNN2 IGSF9 MMP3 FCGR2A CD274 TNC GBP4 OSM VIPR1 C1S GBP5 PDE9A THBS2 SLC26A2 ADAMTS2 WARS1 GPR176 DUSP4 TMEM72 HOXD10 LILRA2 LPL INSL5 ICAM1 TAGAP WFDC2 PTGES TLR1 CSF2RB SPP1 NXPE4 PECAM1 PDE4B CALHM6 COL12A1 PROK2 ALDOB MNDA TREM1 CA1 LYN RGS5 DNAI4 HAPLN3 IFI44 ACKR4 CEACAM7 KCNJ15 PAPPA PRAC1 CXCL6 CCL18 CHI3L1 GBP1 SRGN PKIB BCL2A1 CTLA4 SAMSN1 FPR1 CSF3R CSTA APOB LRRK2 RHOH DSE GPX8 THBD TNFRSF10C SLC30A10 CARD6 COL1A2 CXCL5 RGS18 CXCL10 CHRDL2 CMTM2 ANGPTL2 CEMIP PIGZ SATB2 TM4SF20 CXCL8 CXCL2 SERPINA1 CDHR1 ENTREP2 ECSCR CD86 AGFG2 CLDN2 SPINK5 CD177 FAP COL1A1 CCL2 CCL11 SERPINA3 TDO2 S100A9 KYNU TWIST1 MGAM ISX CXCL11 CFI S100A8 GUCY1A1 PLEK CLDN8

Column: 41598_2020_67801_MOESM6_ESM.xls-upGene-Upgene
Caption: Supplementary file6 (XLS 38 kb)
Genes (181): CD55 GBP1 LILRB3 SOD2 NNMT NR4A3 TFPI2 SRGN DSE CCL18 CDH11 TLR2 NAMPT SELL RGS5 TNFAIP6 SLC6A14 GEM PDE4B TRIB2 SOCS3 PLEK ABCG5 JAK3 SNX10 TLR1 SLC7A9 IL1RN WNT5A FAM3B CXCL8 SLC2A3 IFI44L CXCL9 GBP5 SELP REG3A CFI S100A8 COL4A1 FOXQ1 MTTP CEMIP STAT1 S100A9 PAPPA MME FPR1 GZMB PECAM1 SERPINB9 CD86 CLEC4E SELE PROK2 SLC16A4 ALDOB THBS2 CXCL10 IFIT3 FGR RHOH ANGPTL2 IFI44 MMP9 GPR4 ADAMTS2 CXCL5 C4BPB MNDA SPP1 CCL4 IL13RA2 BCL2A1 CTHRC1 SERPINB5 CREB5 STEAP4 CTLA4 AQP9 LAMP3 LYZ COL12A1 DEFB4A CXCL3 IGFBP5 FAP FCGR2C CD274 C2CD4A FOLH1 GPX8 KCNJ13 CXCR2 MGAM CARD6 CXCL6 MMP3 CXCL11 CXCL1 COL1A2 CHI3L1 ECSCR FCGR3B COL1A1 ADAMTS12 TWIST1 OAS2 IL24 HAPLN3 PCDH17 APOC3 SLC25A37 CLDN18 TNC CCL2 CALHM6 LPL FIBIN LYN REG1B GREM1 ICAM1 VNN1 KCNJ15 TAGAP DUSP4 PDPN VNN2 THBD RGS18 FABP6 ACSL1 DAB1 PTPRC LILRB2 CPS1 CHI3L2 HCAR3 G0S2 DEFA6 CCL11 REG1A OSM REG4 PTGS2 MMP12 PLA1A FCGR2A DEFA5 EGR3 MMP10 IDO1 LCP2 SERPINA1 GUCY1A1 STC1 CLDN2 GBP4 APOB MMP1 ADGRE2 CHRDL2 HSD11B1 PTGES C1S NCF2 IL1B CSF2RB TDO2 ACKR4 WARS1 GPR65 TM4SF20 SERPINA3 CHN1 CXCL2 GPR176 CSTA PRRX1 LRRK2

Column: 41598_2020_67801_MOESM6_ESM.xls-upGene-Downgene
Caption: Supplementary file6 (XLS 38 kb)
Genes (59): CDHR1 NOX1 FXYD3 PCK1 CD177 AIFM3 SLC30A10 PDE9A AQP8 LAMA1 HSD11B2 PRAC1 HMGCS2 CWH43 PLCE1 FRMD1 WNK4 PIGZ SLC26A3 LEFTY1 SPINK5 MUC12 PLEKHG6 THRB NXPE4 ISX SATB2 CEACAM7 SLC26A2 VSIG2 IGSF9 SLC16A9 ENTREP2 BEST4 WFDC2 VIPR1 ABCA8 TMEM72 WSCD1 DNAI4 CA4 GUCA2B SGK2 CA1 CHP2 SCNN1B CA7 MMP28 INSL5 CKB TRABD2A LYPD8 MS4A12 PAQR5 AGFG2 TRPM6 SLC17A4 CLDN8 PKIB
